Paper: PMC5090224
Source: Rummagene, which extracts columns of genes from supplementary tables. Genes are given as human symbols even where the study used another organism, and not in the table's order.

Column: srep35680-s2.xlsx-Supplementary_Table_3-Unnamed_2
Caption: Supplementary Tables
Genes (95): PGK1, CTBP2, DKK1, MMP7, MAP3K7, CSNK2A1, WIF1, PORCN, FZD1, CER1, MYC, TBP, WNT2B, PRKACB, CSNK1A1, CUL1, JUN, ACTB, WNT8B, WNT9A, CCND1, TP53, PRKX, CAMK2A, SKP1, TCF7, SIAH1, LRP6, PPP2CA, WNT1, CSNK1E, WNT3, B2M, SMAD2, PPP3CA, DKK4, BTRC, TBL1X, WNT5B, FZD4, CREBBP, RAC1, AXIN1, PPP3R1, WNT9B, CTNNB1, PPP2R1A, PRKCA, DVL1, WNT7B, APC, CACYBP, GSK3B, SFRP4, FZD7, WNT2, WNT7A, PLCB2, CHD8, VANGL2, PRICKLE1, SMAD3, NLK, WNT10B, GAPDH, PSEN1, CCND2, CCND3, SENP2, ROCK1, FOSL1, WNT16, PPARD, WNT11, CTNNBIP1, RBX1, LEF1, SFRP1, CXXC4, RUVBL1, SOX17, DAAM1, SMAD4, WNT4, PPIA, HPRT1, MAPK8, FRAT1, NFATC1, RHOA, NKD1, GUSB, WNT5A, NFAT5, SFRP2

Column: srep35680-s2.xlsx-Supplementary_Table_4-Unnamed_2
Caption: Supplementary Tables
Genes (95): CDC7, ANAPC5, TGFB1, MCM7, PPIA, RBX1, PLK1, RBL1, CDC45, E2F4, ORC1, YWHAG, GUSB, ORC3, ANAPC10, CUL1, CDC14A, CDKN2B, MAD2L2, BUB3, PCNA, CDC27, GSK3B, CCND1, BUB1B, CDK7, CDC6, ATR, CCNE1, WEE1, TBP, SMAD2, SMAD3, MAD1L1, GAPDH, SMAD4, MAD2L1, TGFB3, E2F1, CDK2, FZR1, SFN, CDC25A, YWHAB, CCNB1, TP53, RBL2, YWHAQ, MCM3, TGFB2, HDAC1, PGK1, CHEK2, ORC4, CDC25B, MCM4, CDC16, E2F5, CCNB2, ATM, YWHAE, CCNA2, DBF4, CDK6, GADD45A, RB1, MDM2, GADD45B, CHEK1, TFDP1, ANAPC4, CREBBP, PRKDC, ABL1, YWHAZ, BUB1, SKP1, ORC5, CDKN2C, GADD45G, HPRT1, MCM5, ACTB, CDC23, CDKN2D, CDKN1A, CCNA1, CDC14B, E2F3, CCND3, CDC20, SKP2, HDAC2, SMC1A, B2M
